Paper: PMC12533538 (part 1 of 2)
Source: Rummagene, which extracts columns of genes from supplementary tables. Genes are given as human symbols even where the study used another organism, and not in the table's order.

Column: peerj-13-20167-s007.xlsx-Sheet1-Oxeiptosis
Genes (20): TBK1, FLNC, AIRE, FADD, CHCHD4, CUL3, OTUD1, TMEM165, TNFRSF1A, RIPK1, RNF31, KEAP1, RAD23B, AIFM1, SHARPIN, PGAM5, PGAM4, IKBKE, TNF, CASP8

Column: peerj-13-20167-s007.xlsx-Sheet1-Alkaliptosis
Genes (14): RELA, CA9, CHUK, NFKBIA, TAX1BP1, GPX4, HMGB1, ACSS2, IKBKB, CALCOCO2, ATP6V0D1, SQSTM1, IKBKG, NFKB1

Column: peerj-13-20167-s007.xlsx-Sheet1-Anoikis
Genes (783): PITPNC1, IFI6, MUC4, PAK2, NFKB2, INS, ADH5, PTGS2, ITGA4, ITGA8, PRKD1, IDH1, HSP90B1, ABHD2, DLK1, TIAM1, FOXO3, CD151, ITGB2, MAPK1, MCAM, IL1A, TRIM28, ATP6V1H, CAV1, TSG101, IL10, HOXA9, ITGB1BP1, ZEB2, SRGN, PTHLH, CFLAR, SESN1, BSG, BIN1, TIMP1, CSK, IGBP1, SP1, EZR, DIABLO, RAC3, PTPN1, EEF1A1, DAP3, MMP2, RACGAP1, MAVS, EDAR, EPO, IGF2, CPEB2, SNAI2, NUMBL, RBL2, DUSP4, PPP2R2D, USP9X, CARD10, PRDX6, DNMT1, RALGDS, IKZF3, HK2, STRN4, AFP, GSK3B, ERBB2, PHLDA2, OCLN, IGFBP5, CD24, PRKAA2, RHOA, PDGFRB, MYO5A, ZBTB7A, PIK3R3, GLO1, BAG1, ESR2, KITLG, CHEK2, CDKN3, FBLIM1, MCF2, ATP2A3, IGFBP3, NRP1, PIMREG, L1CAM, ITGAV, IL1B, GRSF1, MRTFA, IRS1, GLI1, TNFRSF10B, PLG, ADCY10, SIRPA, TFAP2C, FBLN7, CCT5, CTNNB1, BAG4, TRAF2, CASP8, MUC1, ADAM12, MMP9, ONECUT1, FGFR1, RPS6KA1, CEACAM8, CASP9, EP300, TF, SPOP, IFI27, SOX9, CLDN6, ARHGEF7, CDK11A, FYN, LDHA, EIF2AK3, ZG16B, GLUD1, JUP, DAPK1, UBE2S, CEACAM4, SERPINA1, GATA6, ETV7, BRD4, CSF3, LEF1, OAS2, PRNP, TGFBR2, SESN3, TNF, NADK, ANXA2, IVL, VTCN1, RET, UBR4, PPP2CA, THY1, SIX1, TRAF6, MCL1, CEBPB, SERPINE1, ANGPTL2, PARK7, MMP7, PHB1, NRF1, KRT14, ITGB5, KIF2A, IGF1, DYNLL2, STK38, KLF4, GALNT4, BLTP2, KDR, PDGFRA, NAT1, CCDC178, LIF, PIK3CA, CDKN2A, HMCN1, EGFR, EDNRA, PRDX1, BMP7, BUB1, ATF2, VSTM2L, PRKCD, EIF3D, KRT18, KL, MAP2K4, PTK6, ELANE, ATOH8, CTNND1, ISM1, PPM1F, TSC2, CXCL14, RAB27A, PARP1, BCL2L15, PTPN3, NKX2-1, IL1RAP, ACLY, TAGLN, LYPD1, GLI2, PLK4, BDNF, SRC, ZNF32, CASP6, TNC, GSN, NOS3, ACTN4, SFRP1, NFKB1, LPAR1, WNT2, RACK1, IL11, CXCL1, CRABP2, LATS2, BCL10, PRKCI, S100A8, ANGPTL4, EDA2R, BNIP3, MAP2K3, ARHGDIA, CD99, SIK1, AR, CAPNS1, PDCD4, PRKACA, CEACAM1, MMP13, CCR7, MST1R, KDM3A, CDK2, MTDH, NTF3, FRZB, CDKN1A, LCK, NEDD4L, TNFSF10, WIPF1, TWIST1, EDNRB, TBX3, TP53I11, PDK1, MNX1, PIK3CG, AKT3, NDN, PTRH2, CEACAM3, NOTCH4, FN1, CSPG4, BNIP3L, PDGFB, TRIM16, FGF2, CTBP1, GRB2, BIRC3, BRCA1, KLF12, CLPTM1, PXN, ITGB3, IGF1R, CDC25C, PAK3, FADD, SPHK1, MMP8, CXCR4, CASP2, ARVCF, SDC4, SPINK1, PAK6, AGK, CDH1, GKN1, FASLG, RHOG, MAPK14, TFDP1, BMP4, RHOC, EPHB6, RB1, WDR5, CSF2, NTRK2, KRT10, CHUK, TLN1, MIA, CSNK2A1, NOS2, TRIM31, UCHL1, CLDN18, SORT1, NME1, VEGFA, LAMB1, LRP1, SDCBP, DOCK1, MDK, CPT1A, SIRT1, ROCK1, PRKCA, ZNF304, CXCR1, BST1, YAP1, CD63, MAP3K1, SMPD1, SNX1, PELP1, ROCK2, PBK, IFNG, TLR3, TLE5, SFN, PPP2R2A, F2RL1, CCL5, PIN1, MERTK, CTNNA1, MAP1LC3A, CXCL12, BCL2, VPS37A, GRHL2, NFE2L2, TLE1, MID1, GNE, EIF4EBP1, NOTCH1, SCD, BMP2, MEGF11, CAT, HAVCR2, BMF, RHOD, NOTCH3, SH3GLB1, ADIPOQ, HSPA1A, PTK7, PRPF8, MAP2K1, CD44, RPS6KA3, DOC2B, PHLDA1, BIRC5, DAPK2, MYH9, BCL2L11, WNT5A, PDCD6IP, XAF1, ZEB1, IRF6, GZMB, PTK2, ITGBL1, PAK1, PTPN11, HMGA1, TP53, RANBP9, JUN, NAMPT, DGAT2, KEAP1, EFHD2, MAP3K7, ILK, MAOA, TRIM62, CALR, CASP7, FOSL1, ITGA6, MAPK3, ATF4, KRAS, CDK1, IL4, ME1, ICAM1, CCND1, CEACAM5, GRN, CCAR2, PRKCQ, ALDH1A1, YWHAZ, EPHA2, RBFOX2, SCRIB, LAMA1, SSX1, SLC2A2, ADAMTSL1, CCN2, XRCC5, MSLN, SBSN, CRYAB, SEMA7A, GDF2, RIPK1, BAD, TGFB1, PPME1, PRP4K, SALL4, ANXA5, APOBEC3G, HIF1A, S100A10, TMEM43, PYCARD, S1PR1, PTK2B, CD36, ID4, PPP2R1A, LAMB3, FOXC2, MUC13, SNCG, NUDT1, CSF1R, MDM2, S100A11, PCMT1, OGT, RHOB, MOB2, PTPN12, S100A4, PDK4, BID, BMPR2, ABHD4, COL17A1, PCNA, IL2, SOD2, MMP3, IL3, DLG1, ZKSCAN3, CASP3, FLNA, GSTP1, KIF14, MAD2L1, MAP3K8, F3, BCL2L2, HOXB13, RPS6KB1, CYCS, NR4A2, SPIB, PIK3R1, ITGA3, ADGRG1, S100A9, ELK1, ACP1, TPP2, SS18, HGF, SLCO1B3, SLC2A1, MPO, ROR1, SERPINB1, IKBKG, CBL, PAK4, LPCAT1, CAMTA1, MAPK8, ATF5, EGF, CSF1, EZH2, ITGB4, BIRC2, TLN2, PML, SPTA1, NTRK3, ENDOG, IQGAP1, CLPTM1L, CXADR, PLAUR, CCN6, NMU, PIK3CB, CDX2, TNFRSF12A, SERPINB5, SRPX2, WT1, SMAD7, WWTR1, JAG1, TGFBR3, RAC1, AKT1, RELA, UBAP2, CLDN1, CYP3A4, NGF, LGALS3, PF4, ITGA2, PRG2, TRIM69, INSR, XDH, KRT17, USP11, YWHAE, EDIL3, BCL2L1, VASH1, MAPK11, NQO1, SKP2, SMARCE1, ITGA5, CDK11B, HIP1R, HRAS, BMP6, CDH3, MYC, SYDE1, PRDM1, PTEN, LAMA3, EEF2K, PLK1, LAMC2, BAX, TRIP12, XIAP, SRSF3, MARCHF2, IRX1, SIRT6, CTTN, MAP3K14, VTN, EI24, PLA2G1B, RARA, HOXA10, COL13A1, SESN2, STAT3, AKT2, KRT15, EEF1A2, STAT1, ELAVL1, ETS1, CRIPTO, MET, HDAC6, FASN, BRMS1, BRAF, ETV4, BRCA2, UBE2C, IGF2BP3, MAP2K2, EHMT2, LMO3, MTOR, BAP1, DFFA, PDPK1, HTRA2, IKBKE, HTRA3, E2F1, NR4A3, ARHGDIB, NDRG1, CBS, TET2, FAS, LAMA5, STX2, CLIC4, ID2, IL6, EGFL7, NTF4, MST1, CHI3L1, INHBB, RAP1A, SGK1, NKX3-1, RAF1, TUBB3, VIM, PTPA, HSPB1, BCAR1, TJP3, NR4A1, CMA1, TFF3, NGFR, PON2, TP63, TUG1, CDC42, LTA, BUB3, HMOX1, KHDRBS3, BLNK, NNT, PIK3R2, CCN1, TGM1, BST2, PRDX4, SATB1, RAB1B, SIK2, BMI1, ITGB1, ARHGEF28, OLFM3, DUSP19, LGALS1, BAK1, CLU, KLF5, LTB4R2, PECAM1, CASP14, KMT2A, PIP5K1C, TGFBR1, NOX4, COL4A2, F10, LTF, VCL, THBS1, VSNL1, MGAT5, CXCL8, LGALS8, MYBBP1A, TGFB2, KIF18A, CRYBA1, FGF1, PRKAA1, HTRA1, DOK2, LATS1, RAB27B, LAMC1, F9, SH2B3, ATP6V1F, CDH5, QSOX1, CASP10, NCOA3, PIK3C2B, AFAP1L1, TP73, RAB25, SNAI3, FOXA1, ACTG1, TJP1, MTA1, BTRC, SLPI, CCDC80, SMARCB1, PLAT, C5AR1, SHC1, CENPF, ABL1, FER, CAST, WWP1, PPP2R5A, MFGE8, PLAU, IL17A, TRIM50, SMAD1, SMAD3, RBP1, TPM1, CD274, ERBB4, SIRT3, SKP1, ANKRD13C, ITPRIP, STK11, SMAD4, SPP1, S100A7, CDH2, SKI, SLC39A6, FOXP1, STAT6, CEACAM6, SNAI1, COPS5, CDCP1, RAB5A, RAD9A, TCF7L2, PPARG, NTRK1, RHOQ, GPER1, HRC, CTNNBIP1, CEMIP, PPP1R13B, EIF4G2, TNFRSF1A, CDKN1B, KHSRP, MAPK10, SETD2, MMP11, ACTB, NRAS, PRSS3

Column: peerj-13-20167-s007.xlsx-Sheet1-Cuproptosis
Genes (34): SQSTM1, CBX2, GLS, CD274, DLD, HMGB1, SLC25A3, PPP1R15A, PDHX, NLRP7, LIPT1, ATOX1, CALCOCO2, NLRP2, GPX4, ATP7B, METTL3, SF3B1, SERPINE1, SLC31A1, ATP7A, PDHB, ARID1A, SLC27A5, HSPD1, C6orf136, GCSH, TAX1BP1, SLC30A7, LIAS, FDX1, DLAT, CDKN2A, NLRP3

Column: peerj-13-20167-s007.xlsx-Sheet1-Disulfidptosis
Genes (110): PDIA6, MYH11, DNAJC10, ENOX1, SLC3A2, GYS1, VKORC1, PDHB, MSRB3, RRM1, CD2AP, SCO2, TXNRD1, TMX3, ERP27, MYH10, PDIA2, PDHA1, MSRA, ERP29, TLN1, NXN, ITGB3, MYL6, AJAP1, PDILT, FLNC, ERP44, ACTN1, RAC1, VKORC1L1, ACTN4, TMX2, TMX1, STAB2, ABI2, PDHA2, RPN1, TXN2, PDIA5, CCS, TMX4, BCKDHA, GFER, CRELD2, DBN1, TXNDC17, KGD4, CAPZB, GLRX2, FLNB, EMILIN1, ACTB, PIGK, MYH9, GSTO2, SELENOT, TXNDC8, TXNDC2, DSTN, OXSM, NDUFA11, IFI30, TXNRD3, GSR, PDLIM1, PRDX1, TM9SF2, RRM2B, QSOX2, OGDHL, P4HB, SLC7A11, BAK1, QSOX1, CYFIP1, TXNDC12, NDUFS1, DHTKD1, PGK1, TXNDC5, FLNA, NUBPL, STAB1, BRK1, DECR1, PDIA3, CRELD1, CHCHD4, ERO1B, BCKDHB, NCKAP1, LRPPRC, OGDH, IQGAP1, ACSL4, CLIC3, WASF2, TXNRD2, PDIA4, ERO1A, TXNL1, MSRB1, GLRX, MSRB2, INF2, TXN, MYL6B, RRM2, GSTO1

Column: peerj-13-20167-s007.xlsx-Sheet1-Lysosomal
Genes (2392): VIM, WDR83, BIN1, PTH, VTA1, SOD1, PRDX6, SPPL2B, TPM2, GPC6, ARFGEF2, FERRY3, LAMP3, SLC15A3, FXR1, SNX16, CCR6, NLK, LIG4, LAMTOR5, NUP62, HPS4, SYNE2, HSPA4, ARPC1B, PPARGC1A, UNC13D, PRKN, LRP5, CD1C, LILRA4, TGFBR2, FGF22, HSD17B1, DTX3L, CNTNAP1, COX6A1, MYH2, MGAT3, LOX, AP1B1, LMBRD1, TUBB8, LNPEP, DAB2, RXYLT1, ZP1, SLC44A4, HCFC2, ENTPD4, CALML6, MYO1B, ICOS, FGFR2, IFNG, PRDX1, CRYAB, PDHA1, F3, STX11, IFNA16, MEST, MSH4, SLC39A8, PLP1, ATP6V1C2, HTT, VRK1, ABCA5, PLD3, PSMD13, SEC13, NPY, OPTN, STAMBP, CCR2, TNFAIP3, HADHB, HORMAD1, ELP1, HSPD1, IL5, SCN10A, PLD1, SEH1L, MSN, MEIOB, STAG3, TMPPE, CLEC7A, NFE2L2, MYO18B, CTSE, HSD17B3, PRPF31, YWHAQ, KARS1, PYGM, TMEM175, MARCKS, CRPPA, ARSK, SNX1, AP5B1, BECN2, FARS2, PGM3, ABHD5, PRPH2, EGR2, GRIA2, SLC48A1, PEX26, DNASE1L2, SLC49A4, NOTCH3, LARS1, ITGAM, DMD, TMX1, BMP15, LMOD3, MYH3, LHCGR, ATXN7, GC, MDM2, PDCD6IP, RETREG3, AP4M1, USP8, GYS1, F2R, IFNA10, CBLIF, AP1S1, COPG1, FKTN, BLOC1S3, SRPRB, IZUMO1, CSE1L, TNFRSF13C, JAK2, FLAD1, INF2, CCN2, SRY, CHMP2A, KLF2, CORO1A, PMEL, PSMD3, HOOK3, APLP2, CCZ1B, U2AF2, ADRB2, CCN6, PDXK, SPPL2A, KLF4, WDR45B, UBQLN2, VAPA, MCM3AP, NAF1, ALG2, WIPI1, COL1A2, ETFB, MEAK7, IL17A, TMEM165, PLA2R1, SBF1, NPPC, TRIP10, TAC3, ADA, PLA2G5, ICAM1, PIWIL2, CFTR, VPS41, CHID1, CHEK2, ATP6V1C1, DEF8, ENPP1, TMEM9B, HDAC6, PIK3R1, TBC1D24, KCNJ5, CTSH, SFTPB, PSMC3, NEDD4L, HLA-DRB4, NANOG, AP1S3, ATP1B1, SPTBN5, ATP12A, H3-3B, BAG3, HEXB, SLC25A21, C9orf72, STAT5A, ELMOD2, GSC, PRKAG2, SLC16A2, VAMP7, LAPTM5, ETFDH, DEPDC5, FGF9, CTSL, BMPR1B, CD74, SCARB1, C1QBP, HBG1, PHKB, RIGI, HNRNPH2, NANOS3, CACNA1E, PIP5K1C, CKB, CLCN1, EXOSC8, CAD, TSLIG3A, DST, NEK9, TFRC, SYCP3, APOE, APOL1, CACNG5, PDCD1, ARRB2, GPR155, LDLR, CD163, NKX2-5, PHKA1, AGL, NPHS2, C4A, LYSET, PPP3R1, VTI1B, MAPK1, SLC30A5, BECN1, RPSA, MRC2, ADGRV1, BMP4, CCNA2, NBR1, GOSR2, ALDH5A1, SURF1, PLBD2, PPP3R2, POMK, DPP7, UBE2L3, CTSW, FSHB, TPP1, SPNS1, COL18A1, CYB561, KLK3, NT5E, CASP1, BAX, BORCS6, SPEG, CDX2, DHFR2, ARRB1, CD82, DNAJC5, PSEN2, HSPA8, ADAMTSL1, INPP5K, GALT, HOXA10, IFNA14, DOK7, MFN2, IKBKG, CHMP7, TBC1D7, DNASE2, GRB10, HYAL1, PLIN3, S100A13, NQO1, ARSB, STX8, BNIP3L, CCT4, CACNG7, ACY1, FUS, MARCHF9, WIPF1, MPP2, PIP4P1, AP3B2, MRGPRX2, ELAPOR2, GPR65, NCAM1, CHKB, USH2A, HLA-DRB5, UBA52, GNB2, ADSS1, PAEP, PNO1, SLC5A7, CUBN, GOPC, MYBPC1, DERL1, SGCA, PRL, CTSK, MTRFR, IL33, HSPB3, MPDU1, SH3BP4, SLC25A1, MARCHF4, ATP6AP2, GPR137, DLAT, QDPR, FBN1, MMP2, NSG2, GDAP2, TOR1A, H2AX, RAD23B, IFT122, CES1, SYK, ATP6AP1, FDX2, TPCN2, PAX7, FGF13, FGF18, TBL1X, ATP13A2, DNAJA2, FAS, CDKN2A, MYC, LAPTM4A, RAB5A, NR1H3, LMNA, H2AC18, GNRH1, HLA-DRA, DDOST, BSCL2, AAAS, UCHL1, AP4S1, POMT1, CLCN5, MBP, TLR5, SMO, CTDP1, ACE, SLC37A3, DPM1, SPO11, RAC1, ELANE, STX4, SIAE, FOXO1, FGF16, IFNA7, TAF1, CAVIN1, IL9, CSF1, UGCG, H3-4, ABCB7, ATP6V1G1, LRP2, GLI2, VPS4A, PRKAA1, AP3D1, PEX5, KLHL41, ATP6V0E1, ADCY5, TRAF3IP3, GCDH, CLN8, NLRP5, RECQL4, TARDBP, SAG, AIRE, SNAI1, ZBTB16, SLC12A2, CHMP2B, HACD1, ERLIN2, VPS25, BLOC1S6, GNPTG, VPS33A, TRIM28, MAP3K20, NSG1, TLR3, CD4, MANBA, YARS1, GUSB, MT3, CYP3A4, ZNF418, MAP2K1, NFKBIA, RANBP2, CSF3R, MOCS2, RBX1, GDF5, SIGLEC15, CSTB, CLN5, PPARG, ANTXR2, HRNR, TNFRSF25, TEX12, ACLY, CPQ, CDK4, COL6A1, TERT, DNASE1L3, NEDD4, SYT11, SEC24D, MYOD1, BST2, TMEM131L, ASAH2, SHKBP1, EGF, MIF, BRAF, STAT1, KBTBD13, ATXN3, APOH, TFE3, FYN, PRELP, KL, HFE, PSMC6, NME1, REN, VMA21, CD1B, SERPINI1, MFSD1, GAN, ATP6V0D2, RSAD2, RAN, SLC2A1, SCO2, CALM3, LMNB1, LEMD3, NAGA, TECR, MMP13, SLC7A14, ZNRF1, RUFY1, CLCN6, CD5, TIRAP, CD164, JUN, CDK2, MALT1, RAB11A, WDR59, CLN3, CD1E, KRT14, ULK1, CASQ1, MAP3K7, AP3B1, H6PD, PDCD6, PEX3, TMC8, GLB1, DAZ1, ABCB9, MYH9, CR2, CDH1, LAMTOR1, FLT1, FGF7, GPT2, HADH, ATG10, CCNA1, CDIP1, SLC26A2, GNB1, DCN, H3C12, GPX2, SOX10, TRIM25, GPC2, AGT, MMACHC, ERBB2, RUBCNL, SLC30A1, EIF2AK3, PGLYRP1, MYO7A, CEP290, SPATA16, AHCY, SLC30A4, FBN2, CYP4V2, ATP6V1B2, LUM, KIF1C, SLC25A3, CXCL8, ACTN2, SORT1, ACADM, FGFR4, SLC35D4, POMT2, FLNC, TBCK, PRICKLE1, MTOR, PLG, POLR1C, TNIP2, EMD, TMEM63A, SLC46A3, LTBP3, HBB, NANOS2, ABHD6, CHMP4B, LAMP5, SDC1, ACP4, IDUA, SF1, CKM, ETFA, POMGNT1, GPC1, TIMP1, EPHB1, TG, GLDN, ATP6V0A1, OMD, FNIP2, REEP1, SLC30A10, CREBBP, TGFB2, NAGPA, SELL, SELP, CASP8, GPNMB, LAMP1, AFG3L2, PEX6, CHEK1, CHMP1B, BIRC2, PEX1, LAT2, CYP27A1, ATL1, TNFSF13B, DPYD, ADAM10, KIT, ABCA4, ATG14, OAS1, ASB15, OPA1, KRT16, LYST, NCOA4, SNRNP70, ASGR2, SMAD3, COLEC12, FNIP1, OXT, LPIN1, ACE2, MYO5A, CD8A, KCNE3, SLC31A2, CHMP5, ALPP, XPA, CAV3, ENO3, KDR, PPT1, PANK2, FES, ZP4, PTPRC, STS, RNF13, TMEM106B, ATP6V1B1, MMP3, RMC1, ZSWIM6, CALM2, NR1H2, TNFRSF13B, DNAJC13, GAPDH, UBQLN1, CLTA, ST13, HIF1A, PIK3AP1, MC1R, CA2, CYP51A1, ASAH1, KIF5A, TECPR1, HSD3B2, LAMTOR4, WNT5A, NSF, SLC30A3, H3-5, S100A8, UNKL, PLAUR, FBLN5, NEB, AP1M1, AHR, GFRA1, M6PR, ATP6V1H, ADIPOQ, FFAR4, CXCL13, ARG1, CCND1, MYOM1, CD209, USP20, FSAF1, CBL, LIPA, PCSK9, PHYH, PGM1, KDM6A, OCIAD2, CAV1, TLR4, GSN, EPDR1, TM4SF5, FURIN, USE1, ITGA7, SESN2, PI4KB, FGFR3, SLC26A11, GNRHR, DGUOK, BMP2, BRCA2, IGF1, ASCL1, SELE, IKZF1, DRD1, DDIT3, EEF1A2, BTD, KLF1, RRAGD, PPT2, RBM7, AMH, RASA2, CHST14, FKBP10, ALG3, PRTN3, HSPA1A, LIFR, CLU, PEX13, LGALS3, GM2A, NCSTN, RECK, ABCA2, LDB3, MTHFR, INSR, ADCY6, ALPL, RAB12, GNE, ACSS2, RAB20, AQP2, HUWE1, OGN, GATA2, RYR1, DAGLB, TRPV4, KCTD17, CUL3, CLN6, ATP6V1E1, PRDM1, CAPN1, P2RX4, SCYL2, TREX1, IL1R1, DDX39A, SGCE, ATP6V1F, SNAI2, TRPV3, FLOT1, KY, CXCL10, UBC, MON1A, SLC25A15, IL4, SYT7, YOD1, PINK1, SQSTM1, NGF, AUH, FCGR2B, FGF8, PSMC4, PLEKHF2, CLTB, DNAH8, GABRB2, COQ2, ERV3-1, HDAC2, ATG7, DDB2, PRKCZ, RO60, C5, KRAS, STX12, TARS1, VPS26B, SARS2, RAB38, SLC38A7, DPP4, KRT18, RBSN, COL12A1, RPGR, TCIRG1, MARCHF7, PIK3CG, CCL2, ZFYVE16, MARCHF1, EPO, PMP2, PDE4D, RUFY4, LITAF, DNASE2B, ZDHHC15, FOXG1, BCL2L11, HDAC10, ARHGEF10, CERS1, ITM2C, DNMT3A, VPS18, NFKB1, ABCD1, RRAGA, RAB22A, TBX21, COL6A3, PSMA3, LGALS9, RUVBL1, PLAA, HAVCR2, ESR2, MYO9A, MYL11, CLNK, RAB21, CACNG3, SNF8, COA7, GDF9, CLCN7, SMAD2, TRAPPC2L, LRRK2, BMP6, CKAP4, TRIM38, PLEC, DNAJA1, ARL8B, ABCC9, CCT5, PRX, BLK, L2HGDH, VPS13A, GPC4, ACP3, LOC102723407, FGF4, VPS13B, TNNT1, TMEM65, ACAN, IRF5, NEFH, CLVS2, KLHL22, PGAP6, PXK, UBE2D1, HPR, ATM, DMRT1, CACYBP, BLOC1S2, FNBP1, SYTL4, MARCHF2, AP1G1, MPV17, SOCS3, SHOX, TPM1, GNPTAB, NEU2, LAMA5, SLC11A1, RNF183, ATG16L1, STIM1, CNP, CREB1, GMPPB, ATP1A2, AZU1, JUP, KRT8, MOCS1, RAB9A, CD34, PPP3CC, LTF, CASP3, IKBKB, HPRT1, BANF1, TNFSF11, SDCBP, PATL2, ZNF564, PLEKHF1, ZMPSTE24, PGK1, SERPINB6, RARA, FGF5, ZEB1, MAP1LC3C, MAPK8, RAB39A, TIMM22, SLC7A5, FKBP4, PLCZ1, MPEG1, TTN, STK11IP, ITK, PTGDR, OSTM1, TMEM25, HDAC9, NR4A3, SLCO2A1, TEX11, TNNI3, IL1B, DYNC1I2, NPRL2, CD63, AMHR2, CTSC, PGF, YAP1, YWHAZ, HK1, HSP90AB1, DRAM1, FGF6, MARCHF8, TRIP11, HMGXB4, HOOK1, CTSF, DDB1, AP3S2, RAB34, SPAAR, ABCD4, PEX16, CTSS, EIF2B5, PIK3CA, SYNPO, UEVLD, DKC1, TMEM163, IFNB1, AHNAK, MAF, SUOX, ORAI1, NAPG, RRAGC, HGF, MYL3, ADGRE2, FCGR3A, TXNDC5, KLC2, ABCB1, CACNG8, MMP9, GNAS, SPHK1, CTSB, TAB2, GAA, UPF1, MAGT1, RHOA, NRG1, LITAFD, SUMF2, CD44, PDE6A, STAR, CSF2, CANX, HLA-A, ATP6V1E2, CD69, CKMT1B, NR5A1, CSRP3, SOAT1, ZFHX2, GPX8, ARRDC3, RARS1, GBA1, PRKACA, HOXD10, FOXL2, KEAP1, BRAT1, TRIM32, IGFBP1, CCR5, GIMAP5, HEPACAM, PKM, EPS15, PDIA3, DRAM2, GLA, ITFG2, MAPK8IP3, GPC5, ATN1, CPLX2, SYT2, SCAMP3, ABCB4, CHMP3, NRAS, COQ8A, STING1, BCAN, GNAI3, RAPSN, RUNX1, PTPN22, WIPI2, HYAL3, TYMP, MICU1, VAMP2, VPS29, STXBP2, ERCC2, SMPD4, DDX3X, ZP3, WWP1, ACADS, PC, RFTN1, PLA2G4A, TMEM203, TCAP, GANAB, FCGRT, IFITM1, EHD3, HPS5, ABCC1, SLC7A7, MUC1, MYH7, CACNG4, CYP1A1, TRAK1, SORL1, BGN, SLC26A1, NPC2, HADHA, ERGIC1, BICD2, SHFL, TRPV1, HLA-DOA, TSFM, MYO6, AQP1, FGF3, EPOR, TH, ZRANB2, CD9, TRIM23, DYNC1H1, MCOLN3, FGFR1, PRNP, PRM1, NCAN, CNNM4, CTSG, COL4A3, SMAD4, IRGM, TNPO3, MSH6, DOC2A, PDLIM4, TEX264, FASN, SMCR8, RPS3, TNP1, XPO1, PLA2G15, TP53, SLC17A5, RAB5C, VPS33B, IFIH1, LAT, GNA11, TASL, SLC22A5, SNX13, DHCR7, SSB, TGFB3, POMGNT2, TFR2, CANT1, HNRNPA2B1, IGF1R, DNAH1, PRSS16, LARGE1, BNIP3, GFAP, SERPINB13, CATSPER1, BEST1, HLA-DRB1, CPT2, PLEKHM1, VPS13C, RNASEK, STK11, POU5F1, CTNNB1, SUMF1, COLQ, PNKD, SCN2A, TM9SF1, RIPK1, JPH3, GPX7, IREB2, GLMP, PIK3CB, NEU1, COL6A2, SLC2A6, TRAF7, KPNB1, SPTLC1, LBR, IFNA21, SOX17, DHFR, NEURL2, YWHAE, GSK3B, TRIM29, PIEZO2, PNPLA3, SLC24A5, GPC3, LRSAM1, PIWIL4, SYNRG, IFNA13, FHL1, WDFY1, FBXO7, FLNA, SLC17A9, SFTPC, LRBA, WNK1, MITF, VCP, ABL2, MILR1, RNF115, TMEM255A, AKT1, MAPK3, HPS3, VPS11, USP5, MPO, RLBP1, CD86, ATP1B3, CD274, HGSNAT, ZFYVE26, DNAJB6, CNGA1, MAP6, NBEAL2, TICAM1, SNX6, GYG1, TK2, CDCA5, POLM, ABCB6, ERCC3, SPHK2, FGF2, SOX2, VMA22, BACE1, ALS2, AR, EPG5, SNX17, PIK3CD, LRRC8E, TIMM8A, PHKG2, CBS, ACAD9, RHCG, UBE2D2, HLA-DQB1, HBEGF, ATP2A1, TFG, AMPD1, PFKM, GBA2, GLI1, GGA1, GPX3, B4GAT1, CHRNG, SGCG, FCMR, PUS1, IRF4, KPNA2, AP4E1, MMP14, CTSA, MME, SLC18A3, E2F1, ANO5, BTK, TNFRSF8, DAZL, ARF1, LAMP2, SPACA7, SPP1, CALM1, ADGRG6, IFNA17, RET, MUC5AC, ELN, CSPG4, MECP2, PCNA, SLC36A4, HSPB8, GRAMD4, HCK, MUSK, CCK, KIF13A, ALDH7A1, ATG9A, SLC25A46, VCAN, SLC66A1, CKMT2, PREPL, TRIM2, DCTN1, SNX2, DYM, PPIG, VDAC1, BOLL, HSPA5, PDE6B, HMOX1, HOOK2, MAP1LC3A, CD81, RAB7B, STARD3, HLA-DOB, SLC35F6, SOHLH1, HBS1L, COL2A1, RAB35, ATAD1, ATG12, GOLGA2, PTEN, RUBCN, ATP1A3, DDX4, CXCR5, MMD, GZMB, MT-CYB, LIPF, ZNRF2, MTMR2, OCA2, PRKCSH, CRP, MFRP, KMT2A, ATXN2, PAQR8, CXCL1, CEACAM1, TMEM147, MATR3, CREG1, MYL1, IL15, PELI1, IL22, PSMD7, HSPA9, SLC46A1, SCARA3, ITGB1, GCH1, NPC1, ATRAID, SLC25A13, GPR137B, MPZ, NOS2, FMR1, MREG, LRRC8A, CD84, FADD, BAMBI, EZH2, HRAS, GGA2, GNB4, ABCA1, TRAF6, H2BC21, CST3, EXOSC3, IL6ST, CCRL2, NOBOX, PSMD12, PRKCD, FHIP1B, DNM2, AP3M2, TF, MGRN1, CSF1R, PI4K2A, GRN, SMN1, COL4A2, ITGAX, OSBPL1A, MAN2B2, LYN, FOLH1, ATG5, SCN8A, ABCB11, CHAT, CTSD, PSME3, FKRP, HAVCR1, KCNQ1, NCOR1, ABHD12, RILPL2, TNFRSF11B, DICER1, TJP1, HINT1, TACR3, RILP, SH3KBP1, PSMC1, CHMP4A, CHPT1, RTN4, GPT, ABL1, APOD, MTM1, AP3M1, SLC38A9, STAM, ADPRH, FAM241B, CCL3, RNF170, THBS1, VWF, TCF4, GFPT1, STAB2, PCYOX1, HLA-DQA2, KCNJ2, LIMK1, UBA1, NPHS1, UBXN6, IFT140, NPRL3, BCL6, USP33, CST7, RRAGB, EMILIN1, CGAS, PMP22, ATP11A, TFAP2A, NOTCH1, NR0B1, DEGS1, COL4A1, MAL, RAP1A, ANXA6, TXN, KMT2D, BIRC5, EWSR1, RAB10, TBP, CSNK2A2, NEU4, NAAA, VPS16, SLC1A5, CSPG5, CALML5, BLOC1S1, LGI4, ACR, ASGR1, B3GAT3, SCARB2, VPS51, SEPTIN9, KCTD7, LAPTM4B, RBCK1, TSG101, COX20, MGAM, PDE1C, CBLL1, SZT2, POPDC3, POLG, ERVW-1, ATP6V0C, CHCHD10, POLR3A, CYP11A1, BSG, G6PD, THAP1, PDIA6, GGA3, PSMD11, TMEM97, YKT6, NUDC, HLA-DMB, DNAJB2, MYPN, RB1CC1, SMCHD1, AP1M2, KIF1A, AARS1, SNAP25, PSAP, TNFRSF10B, PIWIL1, CATSPER2, ATP6V1G3, ITCH, RPN1, DPM3, HP, TSC2, CHRNE, CHMP1A, RAB27A, TUFM, CLTC, MPP1, GDAP1, IL7, STX17, PLD2, ACYP1, SPTLC2, HSPG2, OSBP, GLDC, CTTN, CISH, VPS53, IL6, PSMC2, AGFG1, CDC42, PIK3C2A, MYOT, IFITM2, CNTN1, DAG1, SP1, ATP6V0E2, CALML4, CCZ1, CTLA4, CCL20, SH3TC2, BRCA1, CFL2, HEXA, HLA-DPB1, KITLG, PSMD1, CCNB1, TLR8, DES, PRODH, SOHLH2, H3-7, AGRN, IL4R, SEC23A, GCC2, ATP6V1G2, UVRAG, GALNS, ALK, PIP4K2B, RNASET2, LEP, PEPD, FCGR1A, NEU3, RPS27, F2, MAN1B1, AP1S2, EPM2A, ANK2, CNGB1, PSMC5, DPAGT1, KPTN, PRKRA, SCARF2, DEPTOR, VPS26A, CD19, ATF4, FGR, PXDNL, HSP90AA1, GLE1, AP4B1, NDP, VPS4B, MLC1, CCT7, ATP6V0D1, SH2D1A, REC8, ROR2, SPR, PTPRS, LDHA, AMT, PRMT1, FDPS, SNX5, POLG2, HLA-DQB2, SMPD2, CCL4, IGFBP3, AP1AR, SCN1A, SPATA7, CCNL2, APOB, ZKSCAN3, IFNA4, QSOX1, PYROXD1, ERBB3, RCVRN, TBC1D25, IFNA6, CLDN16, PDK3, TNP2, SNRPN, LAMTOR2, CD79A, GPR137C, KCNMA1, MANBAL, SELENON, SNX4, CIZ1, LAMTOR3, NAPSA, FCGR2A, CD28, LAG3, EPRS1, ANKRD27, ARX, TGFBRAP1, CCT3, STXBP3, MPP7, GALC, IDO1, STX7, MEGF10, CD276, ALDOB, MAN2C1, IFNA2, CDK1, ANXA2, PSMA1, LMAN1, CASP9, CFH, ATP7A, AKAP4, TOR1AIP1, CDK5, CYCS, NUP88, IRAK1, TBK1, SDC3, PARP1, SLC45A2, CEMIP, TRPM2, SUMO1, GPX5, RAB14, CYP2E1, RAG1, TPCN1, CFLAR, CHRNA1, ANO3, MBTPS1, WEE2, ITGB3, TTR, RDH12, SLC36A1, SYCE1, ASCC1, MYD88, GPLD1, PPIA, GGH, FYCO1, TPM3, ODC1, WNK4, ATP1A1, PRKAA2, BTRC, MAP1LC3B, BCL2L1, HNRNPDL, STRA8, SHH, RAI1, VPS54, IL13RA2, TMBIM1, GOLGB1, TGFB1, FN1, NR1H4, ECE1, MORC2, PCDHGA3, CTSV, TRAPPC11, AKR1B10, SHPK, FIG4, CORO1C, RAB11FIP5, TMEM79, EIF2S1, PKHD1, RXRA, BLOC1S4, NTRK1, CTNND1, CLCN3, VPS45, PRPS1, LSM7, FTL, IL3, CAPN3, TNFRSF1A, PRKAR1A, MYCN, KERA, LDHB, HPS1, SLC15A4, DPM2, LRP12, FGF23, PDCD1LG2, IFT43, KXD1, SUCLG1, DNA2, WDR48, HAS2, POPDC1, RAG2, NPR2, EXOSC10, LIPB, MMP1, CCDC169-SOHLH2, RS1, HPS6, SGCB, FOXP3, WWP2, FSHR, PEX12, DYSF, PAX5, CTNS, TOM1, VOPP1, SLC11A2, MLPH, TRAF2, TMEM43, SPAG9, ATP11C, ELAPOR1, CHMP6, CXCL9, SNX27, PPARA, CCL5, CHRNB1, GABARAPL1, AP3S1, CXCR4, STAB1, LAMA2, IGF2, CHIT1, TLE6, THSD7A, PGAM2, SIL1, H2AC20, SLC25A20, SIGMAR1, SGSH, COX6A2, ZP2, HPSE, PHB1, PRF1, WNT4, KLHL40, NDEL1, ALDOA, FTH1, XIAP, GNAL, MYO1D, RAB2A, RPS25, HYAL2, KISS1, HLA-B, EGFR, ABCG2, UNK, NALCN, GNS, SP7, FCGR3B, FOS, NOTCH2, MYOF, PRKCB, TM6SF1, IQGAP1, KIF5B, HSD3B1, FER, SLC30A2, ACADVL, STAM2, ERVFRD-1, CCDC78, B3GALNT2, SBF2, RAB6A, PIP4K2A, VAMP3, FGF20, DNM3, IL6R, HGS, PNPLA2, BCAP31, STAT3, VAMP8, ATP10B, COPB1, TIA1, MCOLN1, TLR2, CHMP4C, IGF2R, CAPN2, SLC9A6, BGLAP, PECAM1, BLOC1S5, ABCC8, GATA1, ANKFY1, FBXO38, TAB3, TMEM33, EYS, TULP1, PTPN1, TOM1L2, PLEKHG5, AKTIP, TMEM127, SCN9A, DNASE1L1, DDR2, P4HB, PSMD4, LRP11, ARF6, GAB2, FGD4, PRCP, FLOT2, RBP3, ARL8A, PLEKHM2, RUNX2, GBE1, TYRP1, CD3G, SPG11, SOCS1, IFNA5, CD36, GPRASP1, IL2, GPX6, SGCD, APOF, CTSO, SEC61B, CXCL12, NHLRC1, IFITM3, PIK3C3, TWNK, CD40, FASLG, FGF10, DENND3, HACD3, COL1A1, IL7R, UNC93B1, AP1G2, PPP3CA, SERPINE1, HMGB1, ENTPD7, BORCS7, RPE65, CAMP, CACNA1S, RNF167, MET, PTGDS, RNF152, RPS27A, GARS1, ENPEP, ESR1, SNAP23, TMEM9, PRDX4, AIFM1, PSEN1, RRAS, ATL3, ATP7B, GSR, TNFSF12, PDPK1, CP, YARS2, INS, PKP2, ZC4H2, IFNA1, IRF7, COL11A2, NLRP3, GGT1, PRM2, SEL1L, CYB561A3, CYP21A2, SDC4, CLVS1, TREML4, PLBD1, CYP19A1, PROM1, IL10, SPATA18, WT1, HBA1, ACP2, GPR143, SEC22B, RILPL1, OXR1, CDH2, IHH, STAT4, MYL2, SLC19A3, FH, CD80, ERCC1, FOXO3, KRT2, ANXA5, TRIP4, ZDHHC3, MYH8, SRC, CCDC91, CLCN4, KICS2, ATP6V0B, AP2A2, WARS1, ATP6V1D, BID, NR2E3, SIDT2, ARSA, IFNA8, VPS36, CD68, PTCH1, STOM, TRIM3, DTNBP1, PRKACG, NDUFS4, POGLUT1, B2M, CUL4B, EP300, SLC9A1, MCOLN2, VPS35, PRDM12, STOML2, TCN2, DPY19L2, ECEL1, PSMA2, C3, POLL, RPL36A-HNRNPH2, CAT, TUBB4A, IL11, RAB7A, WDR41, DCT, TRPA1, CD38, STUB1, CCR7, NEFL, FMOD, MLH1, RAB33A, IFI30, MRC1, HSPB1, PGR, SLC3A2, SERPINA3, BLZF1, ALB, TMEM126B, IRS4, KCNH2, MED20, FOLR1, THY1, CDKN1A, IDS, EEF1A1, DNTT, RAB32, VAPB, CD300A, MAPK14, PRKACB, VPS52, CALML3, IGHMBP2, WWOX, NHERF1, GATA3, CHUK, CACNA1B, GRIN1, SORD, AP5M1, MVB12A, HNRNPA1, ALG14, DOCK8, ATP6V1A, INSL3, PEX10, GAMT, G3BP1, GABARAPL2, CD55, RHOB, WDR35, ALDH3A2, ADAM17, GABARAP, SMPD1, COL13A1, APOA1, STBD1, FIGLA, HLA-DRB3, RHEB, SYNE1, MTR, RAD51, RAC2, VAMP1, PSMD2, JAK1, LCN2, CD1D, EEA1, CRTC1, CLEC16A, MFSD8, IRAK4, TPP2, ESYT1, S100A9, TMEM74, GJB1, PRLR, FGF17, DNMT3B, CCT8, SLC12A6, ACP5, UBB, POMC, NDRG1, COMP, IL13, PGRMC1, MYH14, RELA, PIKFYVE, TANGO2, GDNF, RHO, GJA1, CDH17, ACTB, KIF1B, NBEA, MIOS, ALMS1, LGALS1, AGA, SCFD1, IRF3, TNNC1, TRPS1, ISCU, SCN4A, MARS1, IL17F, CTSZ, ENG, UBE2QL1, DRP2, KCNC1, RAB29, MYBPC3, CALCRL, ATP4A, STX5, PLOD2, CSF3, PIK3R4, RETSAT, ATP2A2, CLEC4M, SLC6A3, EDN1, SYCP1, TNNT2, PDGFRB, SNAPIN, CSNK2A1, SLC12A4, PLA2G3, DAPK1, FCRL3, USP9X, BCL10, TNFSF10, C19orf12, PLAAT3, EZR, PTGS2, FLNB, HLA-DQA1, HMGCR, STXBP1, CD27, RAB9B, HLA-DMA, NAGLU, CTBS, RNF216, ARSH, ATP6V0A4, OCRL, PPP3CB, VMA12, HARS1, DROSHA, DCTN2, STAT5B, LRP4, MBL2, IRF1, SNX14, PSAPL1, NPM1, LIF, ASPA, SERPINA1, TSC1, TYK2, SIRT1, FUCA1, RPS6KB1, POTEF, GAK, VEGFA, BCR, SLCO6A1, SC5D, TGFBR1, DIAPH1, EVA1A, CDH23, FKBP14, FAF2, XRCC5, IPO7, H3C13, NOS3, HPCA, ASAH2B, VPS39, ACTC1, ATG13, HAMP, TMEM59, FLCN, MLST8, ARSG, RETREG1, LPL, SLC29A3, HLA-DPA1, SLC25A42, TNF, DCX, CALR, SOX9, CYP17A1, HNRNPK, BMP7, LGMN, STAC3, VCAM1, VHL, MCL1, PRKDC, CACNG2, AP2M1, MED25, USP24, MTMR14, TMEM192, WDR45, RYR3, RPTOR, SETX, APBB1, PRDM9, PLA2G6, IL1A, SUCLA2, TCHP, ARSD, MAN2B1, BCL2, BORCS5, BORCS8, G6PC1, CAPN5, PCF11, TLR9, BDNF, ACTA1, NF1, RAB3A, PRRT2, SGPL1, SHBG, PSMA5, KISS1R, SI, RPN2, WDR81, CD40LG, DNMT1, JAK3, AP5S1, VIPAS39, SMAD1, MFSD12, PITX1, ATP6V0A2, TLR7, CARD14, DHTKD1, F2RL1, SCIMP, PXDN, DNASE1, PRDX2, LRP1, RRM2B, IL18, RABEP1, WDR24, TECPR2, CHRND, SDC2, SNAP29, ADSL, SCN11A, HTN3, TYR, ANPEP, ABCA3, MAPT, MSTO1, SNCA, TRIM21, CHGA, IFNAR1, CIITA, SCN3A, TFEB, ADAMTSL2, APP, SLC39A14, ARFGEF3, CXCR3

Column: peerj-13-20167-s007.xlsx-Sheet1-Entotic_cell_death
Genes (21): UVRAG, MTOR, RUBCN, BECN1, MYH14, RNF146, CYBB, GZMB, TP53, RHOA, EZR, TNFSF10, RND3, LPAR2, LAMP1, CDC42, ATG7, MRTFA, ATG5, DIAPH1, MAP1LC3A

Column: peerj-13-20167-s007.xlsx-Sheet1-Parthanatos
Genes (33): CUL4A, MIF, AIFM1, PARP1, NAT10, RIPK1, COL8A1, OGG1, DIABLO, HSPA1A, ESR2, CYBB, NCF1, DCAF10, HK1, OTUD1, GPX4, SQSTM1, MAPK8, SIRT1, TOMM20, ESR1, PTEN, FEN1, STING1, RNF146, ADPRS, RAB33A, NAMPT, DDB1, AIMP2, MCL1, CAST
